Paper: PMC8265424
Source: Rummagene, which extracts columns of genes from supplementary tables. Genes are given as human symbols even where the study used another organism, and not in the table's order.

Column: 28_716.nxml--Genes
Caption: Each reaction was conducted in triplicate. The primers used for qRT-PCR are shown in **Table 1**  List of qPCR primersMYH11SM22αSRFMYOCDICAM1CK8KLF4LGALS3GAPDHTET1TET2TET3
Genes (11): GAPDH, ICAM1, KLF4, KRT8, LGALS3, MYH11, MYOCD, SRF, TET1, TET2, TET3
